Paper: PMC7577076
Gene lists read by software from the paper's tables and supplementary files (Rummagene). Names were converted to human gene symbols, whatever the organism studied; row order is not kept.

Column: Supplementary_Data4.xlsx-Sheet1-Table_SVII_The_total_interrelations_related_to_circRNA-miRNA-mRNA_ceRNA_networks
Caption: lncRNAs and circRNAs (Figs. S6 and S7). The list of data (Tables SVI and **SVII**)  Supporting Data
Genes (889): STOX1 CD22 GPR26 ATF3 NRP2 NREP C16orf46 EPHX1 SLC3A2 IARS1 CENPP SWT1 GOLGA6A ALDH7A1 PRPF40B MSH2 SFN POLN SETMAR CREBRF SRRT TAGLN3 BTBD19 CHAF1A CTSO CDC7 MAP2 ASPM CBX2 ZFP36 IQGAP3 CEBPB HAUS8 GPCPD1 ODAM OSTM1 KIF11 PRICKLE2 ARHGAP5 ANKRD1 MORN4 NMNAT1 ZNF385D VEGFA PPARGC1A BKGD ROBO1 EMP1 LIF BTG1 STEAP1 PNPLA8 ALDH5A1 MBOAT4 GFPT1 IL10 FAM228B RENBP GCLC ZNF382 ADH4 TMEM107 CDCA5 KIF4A KCNAB2 OASL TNFSF15 AKAP17A PSG6 ADORA1 SLCO4A1 SLC30A3 FABP5 ZRANB3 GMNN H3C8 OGDH STMN1 H4C9 NCAPD3 SYTL1 HSPA13 ABLIM3 CSTA GAS2L3 CCNDBP1 ARHGAP11A PLK1 BIRC5 KIF7 H2AC11 KIF23 PYROXD1 CTH PRKCQ CCNA2 TFDP3 TMC4 TEDC2 CNTRL TUBE1 CDT1 KDM7A KALRN RAD54L H2BC9 RNF6 PKDCC CALCOCO2 SERINC1 DEPDC1B ITGA3 EFR3B C1R GALNT5 AKR1C1 TMC6 ASPH KCNJ2 NCAPD2 SAAL1 HMMR KANSL1L IL20RA IFIT1 FGD2 ARHGEF2 CDC45 ASNS GDPD3 FGB TTC39A RFC4 EPRS1 E2F2 EXO1 CDK2 YIPF4 ERCC6L OGDHL ROR1 CLDN7 SKP2 LZTS1 CCNE2 H2AC7 H2AC20 COQ8A CNTNAP2 STEAP1B CDKN1C UPP1 COL28A1 LPXN CKAP2 IFRD1 PLAAT2 GLDC SLC45A2 HBEGF VTI1A CLDN12 PNOC ALDH3A2 SOCS3 TRMT5 MYF5 TIPARP H1-4 DPYS TLCD2 TNFRSF19 TRIM50 IFITM2 TRANK1 OLR1 FICD MAP3K1 ZNF425 CPEB4 CCDC34 DIAPH3 RAP2A CEP55 DTX3L MXD1 RFC3 MTBP ERICH2 SOS2 ARHGEF19 LAMB3 CDKN2B HIPK2 IRF6 PGC LIPI ARSL KLK14 TRHR NHERF1 RHBDD1 CRTC1 DNMT1 TMEM52B CHEK2 TTN HMGB1 H2AX FANCA H2AC8 PRSS23 FXN TROAP PARPBP POLA1 RANBP1 OTUB2 ECM1 ASB9 POGLUT2 SLC1A5 JADE2 FGG CENPH SLCO2A1 PLD3 SACK1D ARL6IP1 MYB KCNMA1 H3C15 CARF ANK2 ATG16L2 KLHL5 CCDC150 WASHC4 SPAG5 RMI2 CDC20 XIAP PSD3 SLC1A4 OLFML3 TACC3 MTFR2 MCM10 ATF4 KIF25 HINT3 NAV2 PRAF2 EDC3 KNTC1 TGIF2LY FRMD4B ZFYVE1 C17orf58 CLDN17 PKP2 RFC5 H3C12 DLGAP5 CXCL8 DCK CD83 GINS1 FGA FAM111A H2AC4 HEG1 CLSPN H4C12 VSIG10L FBXO5 RASIP1 AKR1B10 FIGNL1 TXN NOM1 CENPL SPRR2A SULT1C3 GCNT3 CENPI CPPED1 STX1B DDX11 SERPINB2 ZNF430 SLC16A4 TSEN15 CHEK1 H3C7 CDC25C TRIM36 MAP3K2 LACC1 DDIT3 MGST1 CIDEC SKA3 NAB1 GATM SLBP TMPO ATAD5 NDC80 SLC7A5 DHRS9 DENND2C APOBEC2 UVSSA NT5DC2 FANCC SARM1 PLAUR LHFPL2 H4C1 GINS3 TBC1D19 H4C2 AIF1 STX1A TIPIN BECN1 GSTA5 UNG PTGS2 MYBL2 MAP1LC3B PRSS37 RNF208 PCDHB10 LIN9 IGFL4 SP5 CAPN13 GPRC5C FGF21 ID3 FOXH1 CDCA7 FGD3 SHC1 ACADVL MAFF C1orf116 PMAIP1 IQSEC2 NOXO1 OAS2 G6PD LAMC2 ANLN CLDN4 IFIT3 SMC1A TMEM97 DOP1B SEMA3C AQP3 METTL15 PDP1 ERN1 DCAF4L2 WDR45 PLEKHH2 MKI67 H2AC17 IL24 WDR62 IGFBP5 CKS1B NSMCE4A RASGEF1B WDR54 CHAC1 ZEB1 IDH1 FSCN1 MCM4 PLEC SCYL2 HSD3B1 TMEM181 AHNAK2 SLC40A1 SDCBP2 NDRG1 SLC39A10 ERRFI1 SPIN4 BLM KIF15 BTNL3 PLXDC1 CIP2A ZNF704 ALDH3A1 ESPL1 VSNL1 FAM3B PTGR1 AARS1 SLITRK2 PIWIL2 KNL1 ABCC4 NFIB PTPRO PSAT1 DNAJC10 NKX6-3 ARHGAP29 VDR KIF19 TMEM123 DDX51 NFKBIZ DHRS2 ALS2 MCM8 TCAIM MYT1L NCEH1 SPINK5 MTMR9 KLHL28 PRODH2 CADM1 SLCO1B3 CYP3A7 CROT SLC4A5 CENPN H4C8 CCNB2 POLE2 STIL LMNB2 USP2 PIK3IP1 H1-5 CENPW PIF1 SLC38A6 BRME1 ATP2B4 NUSAP1 H1-2 MEF2A GRB10 TMEM156 TLR3 USP53 CLHC1 PRC1 E2F8 BTN3A1 GINS4 FBXO32 GPX3 DPYSL2 HROB OSGIN1 ACTG2 GTPBP2 PLCE1 INPP5D NR3C2 CDKN2C SLC67A1 H4C6 PRNP LYPD1 PSG9 REG1A FGFR2 CCNF LIPH KRT14 INCENP TAX1BP1 ZMYM6 PCK2 PIM1 VRTN RTKN2 RAD51 LCK HIVEP2 STBD1 CSRP2 CCL5 WDHD1 PCNA PROM2 TRIM14 YIPF5 PIK3CA MX2 CHD9 RASSF5 FKBP7 EGFR RBKS SLC2A1 TGFBR2 NR5A2 FRK PRKG2 TATDN1 SLC1A2 SUV39H1 CENPM SSTR1 TMEM106B CCRL2 DMBT1 IGFBP4 FOLR3 COMMD3 IL33 DPYSL3 CCDC159 H1-3 PPP1R15A HMOX1 EME2 NUDT21 C10orf62 GPC3 PSAPL1 MIA2 CCN5 NIPAL2 NFE2 CSGALNACT2 ORC1 IL20RB OLAH BCOR BMI1 BST2 KIF14 SERINC2 FRAS1 KIF20B FANCI PRDM1 SERTAD2 DONSON IL6R RASGRP3 CHSY3 H2BC12 PBX1 PLEKHM1 WDR76 FILIP1L NCOA7 GINS2 SCNN1A CISH ZGRF1 ERP27 HKDC1 PDLIM5 LYPD6 KIF3A MOCOS PDGFA PARP9 ICMT IFIT2 DDX10 ZNF701 TYMP ARHGEF39 RBAK ITFG1 ESCO2 COMMD3-BMI1 FIRRM SMC4 GLS TMEM65 LCOR MXI1 PSMD11 CLIC4 AUTS2 SLC1A3 VTN SOX2 H4C15 MATN2 RNF14 CHD2 XRCC3 TLE2 DBF4 PDGFRA TGM2 MTMR2 SP100 PBLD DEPDC1 PBK R3HDM2 SLC29A1 SELENBP1 SPC25 TM4SF1 H4C5 CAPN12 MPP2 OAS3 C9orf40 SPC24 ADAM20 H2AC15 THG1L F2RL1 DAB2 PRSS22 SERPINI1 DNAH6 KIFC1 CTAGE4 CLIP4 KIF18B MOSPD1 CTAGE15 PDE4D ZNF519 HJURP NCOA3 GTSE1 RALGPS2 BRIP1 PRR9 HELLS PKIB DZIP1L H2AZ2 NUP93 PLAC8L1 ITPR1 IRF8 UBE2H OCLN SLC7A11 TONSL ZWINT EGLN3 KLK7 MYH10 TRIP13 CDK1 BAMBI STXBP1 IFNL1 CFB PRPS2 RACGAP1 SEL1L3 ATAD2 TMEM68 H3C11 SH3BGRL3 WARS1 FGFBP1 KCTD13 CENPF TTK RFC2 DENND4A POU2F2 FEN1 LOXL3 HMGB2 PER2 PRSS1 PRSS3 OR4A15 GNE DSCC1 MAD2L1 H4C16 IL2RG POP1 MAP3K5 PDGFRL SUSD4 CYP1A1 KANK2 BUB1B ANXA4 FTH1 TK1 REG4 PLEKHA6 MCM3 CAV1 IFI44L SORBS2 FGF20 H2AC13 MMS22L IFNL3 SPTLC3 CLCF1 MAGED1 DDIT4 EPS8L3 H3C6 RGN C1QL1 RSAD2 CTSV SULT1C4 HMGB3 GABBR1 CENPO PSME1 MEAK7 TOP2A E2F1 UBR3 MICAL1 SERTAD4 H4C13 H3C2 TDP1 LBR SLC26A3 TMEM216 TGFBI ZNF850 PRODH KIF21B TXNRD1 TACSTD2 MCM7 HIRIP3 CXCL10 DHX58 MID1 CYP4F2 ZBED11 DMXL2 SIVA1 RGS3 NEIL3 NUDT1 ASB7 MAPRE3 AFDN PSMB8 CDCA2 SH2B3 NUF2 SYNPO PHLDA1 RRM1 RBBP8NL ALYREF ID2 SLC16A6 BUB1 OGA TRAIP SLC38A2 SEC24D ISL1 NAMPT NCKAP1 SP110 PTP4A1 H3C10 SERPINB8 ZNF367 TRIM6 ACP3 TICRR TLDC2 FTHL17 GSTP1 LMTK1 RGS5 SLC35A3 MBNL2 SRXN1 RRM2 LMO7 BTN3A2 KPNA7 CHTF18 PODXL EAF2 UTS2 SNRNP25 VAT1 POLQ MINDY2 H2BC13 IFNE H2BC21 ANAPC15 DTL FANCD2 PLK4 PROKR2 DNAJB9 MAFG SDR16C5 TCTN2 ZNF608 CDH17 LYST TGFA TATDN3 CIT NTN4 KIF20A ANK1 KRTAP3-3 TMEM106C RPS6KA2 ITPKC MTRES1 CENPK TNXB BORA LRRD1 ABCC3 CHAF1B SAT1 ZNF160 FIGN CFTR IFI27 C6orf141 ALOX5AP SQSTM1 PLSCR1 UNC5CL CCNB1 GLI2 CYP19A1 PLAT MCM5 GBP1 BAHCC1 FST EID3 VCPIP1 SLC38A1 GCNA NEK2 HIPK3 TUBGCP3 H3C4 DTNB TSC22D1 H4C7 PLA2G2A KIF22 KIF2C PSG5 INHBA TAOK3 CPEB2 TCP11L2 TTBK2 NUP85 XRCC4 ZNF654 ZBTB21 PPARA CDC6 RAD51AP1 SLC45A4 RAI1 HERPUD1 KIF18A

Column: Supplementary_Data3.xlsx-CeRNA_Score-Table_SVI_The_total_interrelations_related_to_lncRNA-miRNA-mRNA_ceRNA_networks
Caption: targeted by both lncRNAs and circRNAs (Figs. S6 and S7). The list of data (**Tables SVI**)  Supporting Data
Genes (902): TRIM6 SNRNP25 NAB1 CROT IRF8 ESPL1 FABP5 NUP85 POGLUT2 SDR16C5 SLC38A6 UVSSA PSMD11 SMC4 TXNRD1 KIF19 MBNL2 CTAGE4 SEMA3C IFI27 MAP3K5 LAMC2 AQP3 TRMT5 CLDN12 ANXA4 PIWIL2 RRM2 POLA1 ZFP36 GINS3 CTH SERTAD4 PNPLA8 PRKCQ AKAP17A KLHL5 BKGD PROM2 IFNE ANLN SLC2A1 XRCC4 SLC7A11 CENPM CSGALNACT2 SOX2 LIPH GNE PROKR2 TM4SF1 FRAS1 HMGB2 KPNA7 KIF2C PKIB TLE2 DENND4A CEBPB FIRRM TCTN2 CIT SOCS3 PPP1R15A HELLS FGF20 SLC67A1 ANK2 TMEM123 KIF18A ID3 MATN2 SH3BGRL3 TMEM65 SULT1C3 ARHGAP5 STXBP1 PLXDC1 RBAK MXI1 CENPW RGS3 FBXO5 ID2 NAMPT MAD2L1 OGDHL BCOR NCEH1 CDKN2C SRRT CHD9 UBE2H IL10 H4C15 CDC25C NFKBIZ TRIM50 SDCBP2 DAB2 BIRC5 NT5DC2 PPARGC1A FTHL17 SCYL2 PLK1 RFC2 IL33 EXO1 SAT1 FAM3B AUTS2 SYTL1 PBK GPR26 RBKS OCLN KIF22 TACSTD2 RNF6 FXN MAP3K1 GINS4 PDLIM5 PTP4A1 TNFRSF19 CLIC4 RANBP1 TEDC2 YIPF4 PTGS2 ASPM MCM10 SFN NCOA3 RAD54L ERP27 FGA SLC26A3 DOP1B MEF2A ZNF608 TAGLN3 PKP2 RAD51AP1 PGC GSTP1 E2F2 WDHD1 ORC1 WASHC4 OLFML3 TMEM107 SCNN1A WARS1 C17orf58 HJURP TGFBI SLC30A3 ERICH2 ATP2B4 DDX51 BTN3A2 C6orf15 ZEB1 SERPINB2 EFR3B LMO7 PDE4D RMI2 DENND2C FOXH1 DNMT1 CYP1A1 LYPD1 IQSEC2 CCNF GPX3 RAD51 PLK4 MBOAT4 POU2F2 CCDC34 STEAP1B FGFR2 LIN9 LACC1 VSNL1 CPPED1 ARHGEF39 HMGB3 AKR1B10 H4C1 DEPDC1B SETMAR RASGEF1B PTGR1 FBXO32 ITFG1 LAMB3 SYNPO PBLD CKAP2 FOLR3 GFPT1 BTG1 PIK3CA SLC3A2 PSMB8 THG1L H3C11 KDM7A ARHGEF19 STX1A RGN SUSD4 H2AC19 KCNJ2 H3C2 G6PD DSCC1 MCM3 EAF2 MXD1 H2AC7 PLA2G2A LIF H4C7 PCDHB10 GALNT5 PRSS37 TROAP PRDM1 PRICKLE2 ASNS UNC5CL PER2 MGST1 UPP1 LPXN NR2F1 OSTM1 TONSL FTH1 DHRS2 CREBRF CDCA2 SLC35A3 IL2RG EPRS1 SLC7A5 COL28A1 ZWINT ALOX5AP CPEB4 HINT3 FGG SHC1 H2AC20 H2AC17 ASB9 ZNF385D PLEC PRPF40B GDPD3 WDR62 KIF14 NUF2 R3HDM2 ADAM20 TATDN3 FGD2 DDIT4 RENBP PKDCC DCK NRP2 ASPH TNFSF15 KIF4A H2AC13 NOM1 PLAAT2 KIF3A SLBP H2BC13 FANCC MAFF H4C12 PRR9 FIGN TTK TACC3 ITPR1 PSG5 SKA3 CIDEC SLC1A5 C1orf116 C1QL1 SLC45A2 IFIT3 PLEKHH2 CLDN7 USP53 RAI1 DHX58 MKI67 TMC4 BTBD19 H4C5 CENPH TMC6 TAOK3 PDGFRA SERTAD2 SERINC2 ECM1 NDC80 GOLGA6A AKR1C1 KRTAP3-3 STEAP1 FGD3 SQSTM1 PRNP GSTA5 GMNN C9orf40 CD22 GRB10 NMNAT1 ZGRF1 E2F8 CCL5 CENPK SLC45A4 ZRANB3 ALYREF PRPS2 SERINC1 MCM8 SIVA1 KALRN VEGFA IL20RA H4C13 FANCA RBP2 COMMD3-BMI1 XIAP ESCO2 RNF208 IFI44L ASB7 ZNF701 H1-2 STOX1 CEP55 KIF11 NEK2 TIPARP HEG1 DNAJC10 HKDC1 YIPF5 ANK1 RALGPS2 SLC1A4 FICD WDR76 OLAH SORBS2 CFTR FAM111A ACADVL HIVEP2 HSD3B1 SLC1A2 CDC45 EGLN3 RAP2A PLAC8L1 CDC7 TMEM97 FGB IFIT1 EDC3 SEC24D ZNF704 CLIP4 KIF18B DCAF4L2 PRSS3 SSTR1 NUSAP1 GINS1 CRTC1 CAV1 IFIT2 NUP93 ACP3 EME2 SPIN4 CALCOCO2 ZNF654 POLN PARPBP MINDY2 UNG KANK2 PSME1 CHEK1 MORN4 PIK3IP1 BRME1 CDK2 TRANK1 ZNF430 SLC39A10 H3C8 SERPINB8 H2AC14 MYBL2 GAS2L3 POLE2 PLAUR WDR45 HMOX1 H2AC6 SPRR2A IGFBP4 GLI2 BST2 CHTF18 TIPIN GCNT3 SP100 KANSL1L H4C2 SLC29A1 C10orf62 S100A9 FILIP1L ZNF850 H4C6 NKX6-3 EMP1 H2AZ2 RFC3 PCK2 ATAD2 RFC4 CENPL H2AC4 CCNB2 MAGED1 HBEGF CNTRL NFE2 H2AC15 PARP9 PTPRO NIPAL2 ROR1 GPRC5C ANAPC15 MTFR2 POLQ KIF20A HIPK2 NHERF1 ERN1 NUDT21 BECN1 CPEB2 C1R TUBGCP3 TSEN15 SPC25 ACTG2 TXN KIF7 TMEM106B SPTLC3 ABLIM3 ALDH5A1 HMGB1 H2AC16 TK1 CCN5 CISH SP5 NCAPD3 E2F1 H4C9 SLCO4A1 TLR3 MYF5 ODAM IFITM2 PRODH2 H2BC5 CLSPN TGFBR2 LRRD1 DMXL2 H1-3 GCLC SMC1A FIGNL1 BMI1 MTRES1 SELENBP1 RPS6KA2 GTPBP2 GATM CCRL2 GINS2 KRT14 KIF20B ZNF160 RHBDD1 TRHR LHFPL2 PDGFRL KIF21B VTI1A TMEM181 TGIF2LY BORA MCM7 TOP2A PSG9 FEN1 SACK1D MAP3K2 FSCN1 H2AX CTAGE15 HERPUD1 LMNB2 CCNDBP1 NREP C16orf46 MTMR9 CHAF1A DHRS9 LBR SLC40A1 STMN1 OAS3 STIL KNL1 CCDC159 FANCD2 FANCI FAM228B LMTK1 H3C12 DTL MCM5 KIFC1 ARSL INCENP TICRR DPYSL2 SLC16A6 TMEM106C PDGFA PRKG2 ICMT MIA2 BUB1B H3C10 AHNAK2 PRODH NAV2 CHSY3 ZNF382 KCNAB2 CLDN17 CBX2 VTN IFRD1 POP1 MX2 ALDH3A2 ABCC3 CHAF1B IL24 AIF1 RRM1 RFC5 PSAT1 FRK RNF14 TCP11L2 TSC22D1 IFNL3 TRIM14 PODXL H3C15 GPC3 PRSS23 H3C7 SERPINI1 MMS22L PRC1 GPCPD1 KLK7 CCNE2 CYP4F2 AFDN IFNL1 REG4 PLAT LYST CLDN4 OGDH BRIP1 FRMD4B FGF21 DDIT3 CXCL8 SLC4A5 TMEM216 TDP1 OASL H2BC9 OGA NCAPD2 SP110 PLEKHA6 PHLDA1 CENPO AARS1 MPP2 ITPKC TTBK2 ZBED11 MCM4 NCKAP1 KCTD13 PLSCR1 SRXN1 ZNF519 ZNF367 HIPK3 ATG16L2 SLC16A4 SPC24 TLCD2 TTN MYH10 H2BC12 METTL15 DTNB SLC38A2 KIF25 BUB1 MAFG CKS1B KCNMA1 CLHC1 SKP2 CLCF1 TBC1D19 CDT1 RBBP8NL DMBT1 MTBP VSIG10L ADORA1 SLC38A1 ZFYVE1 F2RL1 DONSON CADM1 COQ8A IGFBP5 CTSV RGS5 ARHGAP11A HMMR PLCE1 KLK14 LOXL3 ARL6IP1 CENPN MSH2 COX7A2 H2AC8 TUBE1 STX1B CAPN13 RTKN2 ARHGAP29 H3C4 CENPP CIP2A NR5A2 ALDH7A1 CSTA CYP19A1 LCK DTX3L EID3 TAX1BP1 H3C6 PIM1 TLDC2 CSRP2 LZTS1 CDKN2B IRF6 DNAJB9 BAMBI TFDP3 SPAG5 DNAH6 BAHCC1 PBX1 CENPI EPHX1 SLC1A3 INPP5D CDH17 PYROXD1 CFB ARHGEF2 GTSE1 CDC20 KNTC1 ANKRD1 PPARA CCNB1 MID1 ISL1 VAT1 KLHL28 BLM LCOR KIF15 ITGA3 NCOA7 NSMCE4A RSAD2 CYP3A7 CENPF PIF1 PSD3 CCNA2 H4C8 TTC39A JADE2 TYMP PLEKHM1 UBR3 ZMYM6 NFIB CXCL10 CTSO RASGRP3 ERCC6L SULT1C4 SARM1 BTN3A1 ZBTB21 CAPN12 GLDC PSAPL1 PCNA IGFL4 TMEM156 H1-4 COMMD3 ADH4 PRSS22 SH2B3 UTS2 TMEM68 CCDC150 OR4A15 ALS2 OSGIN1 SWT1 PDP1 TMPO SUV39H1 PLD3 MTMR2 CDC6 MAP2 DBF4 TMEM52B CHD2 TNXB SAAL1 EGFR DDX10 HIRIP3 CDKN1C FST ZNF425 LRRC52 ERRFI1 CARF VCPIP1 IL20RB VDR PRAF2 H2AC11 GCNA SLCO2A1 STBD1 TRAIP SLITRK2 CDCA7 DPYSL3 APOBEC2 IL6R GBP1 CD83 RASIP1 HAUS8 MAPRE3 DZIP1L GLS ABCC4 H4C16 NOXO1 REG1A SPINK5 GABBR1 DPYS DEPDC1 MYT1L FGFBP1 XRCC3 HSPA13 NR3C2 HROB LYPD6 ATF4 CDCA5 S100A8 OTUB2 MICAL1 USP2 VRTN TGM2 TATDN1 C6orf141 CNTNAP2 MAP1LC3B H2BC21 TGFA PSG6 SOS2 IQGAP3 NDRG1 TRIM36 DLGAP5 IDH1 H1-5 ATAD5 INHBA PNOC DIAPH3 EPS8L3 MEAK7 ATF3 NUDT1 KIF23 CDK1 SEL1L3 MYB ROBO1 PMAIP1 WDR54 IARS1 BTNL3 TRIP13 CHEK2 NTN4 RACGAP1 CHAC1 FKBP7 SLCO1B3 LIPI OLR1 NEIL3 DDX11 MOCOS HLA-DRB5 ALDH3A1 PRSS1 OAS2 TCAIM MOSPD1 RASSF5
